Gene lists read by software from the paper's tables and supplementary files (Rummagene). Names were converted to human gene symbols, whatever the organism studied; row order is not kept.

Genes (124): NAT2, LCAT, CDS1, VNN1, RBP5, LGALS7B, METRN, OLFML1, CRYM, DUOX2, SELENOM, TM6SF2, ZDHHC11, LGALS3, NEU4, LY96, KRT222, CSAD, TESC, BSCL2, SLC22A17, GBP2, TMEM156, FGF13, TMEM100, TERT, BAALC, CYP8B1, CYP4F22, CES3, MCUB, CYP2C9, PANK1, HPD, S100P, MMP7, GADD45G, SOX4, DAB2, SULF1, ADH4, SLC51A, CXCL8, PBLD, MAGEA1, RCAN1, CLRN3, SLC1A5, HOGA1, IL27, CD109, PCK1, CLDN14, LYZ, UBXN10, TUBB2A, MACROD1, SULT1A2, TUBB2B, TMPRSS15, CXCL5, GLYAT, CA14, PPP1R1A, APOA5, KRTCAP3, LIME1, POSTN, CHRNA4, ACADL, CXCL6, THRSP, VNN2, NTS, CYP2B6, TRNP1, TTC36, SIK1, LCN2, MSC, CYP1A2, MOGAT2, CNDP1, TMEM25, A2M, ADAMDEC1, TGFB1, MARCKSL1, CXCL1, CYP3A43, TIMP1, TSPAN13, CXCL17, BTNL8, GPX2, EEF1A2, CPS1, KRT23, CYP3A4, ZMYND12, SLC1A2, PRSS8, CRYAA, RAB3C, SUSD3, TMC5, CIDEB, DNAJC12, PKM, SPINK1, CYP4F2, SLC6A13, MME, BMP2, CD24, GREM2, SLX1B, CCL20, ARSF, SIPA1L2, AGR2, PYROXD2, CTHRC1, APOBEC3B
Column: oncotarget-08-22903-s002.docx-0-RER_UP
Caption: recurrence (RER) including 60 up-regulated (RER_UP) and 70 down-regulated (RER_DOWN) genes (Figure 2A and **Supplementary Table 1**)

Genes (143): CPXM1, MOSPD1, EVA1A, ATXN1, TUBB2B, FZD6, MMD, CPEB4, STARD3NL, GTF2E1, DNAJB9, KRT19, ATP1B1, SF3B3, MXD1, IMPA1, CCL20, ERO1A, ENPP1, COQ10B, RSPRY1, F2RL1, TRIB1, HSPE1, COL7A1, CAMK2N1, SLC35G2, FAM43A, PALLD, GLIPR1, INPP1, TRNP1, ESAM, WDR26, LONRF1, EHBP1, HBEGF, THUMPD1, CNOT8, NDRG1, NOS3, SCML2, TMEM263, ZFAND5, RB1CC1, GCNT3, SLC30A7, TCIM, GOLGB1, SATB2, TNFRSF12A, DUSP5, SYT11, CD3D, HDDC2, ZFP36L1, PLIN5, SLC2A6, DDAH1, FAM3C, ANXA3, ITGA2, SRARP, TTL, GSDME, CEMIP, NUAK1, CDR2L, TDG, PGM2, ANKRD1, TUBB2A, CUTC, RASD1, TMEM181, CYP3A5, STK3, ABRACL, SSR1, ABRAXAS1, NCOA7, NES, WSB2, ARL1, IER3, PHLDA2, ANKRD46, NECAP1, GRAMD1A, CERS6, STAM, VMA12, MCL1, STK26, GMFB, S100A3, SACM1L, ACVR1, SERPINE1, GBP2, EGR1, ORMDL3, WWC1, RC3H2, PLAU, CHIC2, KLHL2, CCNJ, RWDD4, JKAMP, MAP1LC3B, RCL1, ANO6, ZFP36, RAB5A, ARG2, BNIP2, DBNDD2, RAD23A, ALDH9A1, ACTA1, GK, FST, EIF4EBP2, STK39, MBNL2, CEMIP2, COMMD2, MET, CALM1, SPOCK2, RGL1, IGFBP1, ZNF280A, SOX4, MARCKS, S100A16, FHL3, FERMT2, SCYL2, CXCL8, VCF1, GDF15
Column: oncotarget-08-22903-s002.docx-1-siGOLGB1_DOWN
Caption: recurrence (RER) including 60 up-regulated (RER_UP) and 70 down-regulated (RER_DOWN) genes (Figure 2A and **Supplementary Table 1**)

Genes (21): MKRN1, LAMC1, GEMIN5, IMPA2, GINS2, CDK2, DCAF16, CLDN12, HAMP, RNF144A, MTMR6, SNRPB2, CDK6, RABL3, FZD4, RMI2, SMCO4, RXRA, PPP3R1, INTS5, PRMT3
Column: oncotarget-08-22903-s002.docx-1-siGOLGB1_UP
Caption: recurrence (RER) including 60 up-regulated (RER_UP) and 70 down-regulated (RER_DOWN) genes (Figure 2A and **Supplementary Table 1**)

Genes (7): TP53, C18orf32, ARID1A, SF3B3, EXOC3, CCNL2, GOLGB1
Column: oncotarget-08-22903.nxml--Gene
Caption: Among the mutations acquired by HCC recurrence (R**1**)  List of mutations-acquired by HCC recurrenceCCNL2ARID1AGOLGB1EXOC3SF3B3TP53C18orf32

Paper: PMC5410272
